Paper: PMC3690774
Gene lists read by software from the paper's tables and supplementary files (Rummagene). Names were converted to human gene symbols, whatever the organism studied; row order is not kept.

Column: v1.xml-Table_3-CREB_Target_Prediction
Genes (34): SMAD3, FAIM2, GRID1, HOXA3, FOXB1, ESR1, HTR5A, ARX, F2R, SLC1A2, CREB1, MAP1B, HGF, TFAP2C, FGB, ATOH1, TAGLN3, PROC, GBX2, PLXNA4, F2, IFT172, CREBBP, CD82, OTP, RFX4, TYRO3, FGG, TRPV1, SERPINC1, CELSR1, APAF1, F13A1, SMO
